Paper: PMC9376264
Gene lists read by software from the paper's tables and supplementary files (Rummagene). Names were converted to human gene symbols, whatever the organism studied; row order is not kept.

Column: DataSheet_1.xlsx-Figure2A-B-Position
Caption: Click here for additional data file
Genes (5): PLEKHM1, C2, C3, DIO2, DIO3
